Paper: PMC13683831
Source: Rummagene, which extracts columns of genes from supplementary tables. Genes are given as human symbols even where the study used another organism, and not in the table's order.

Column: v1.xml-Table_1-Gene
Genes (10): AQP9, XBP1, APLNR, CXCL1, SERPINB9, STK17B, MME, BTG2, HBD, MMP13
